Paper: PMC5780639
Source: Rummagene, which extracts columns of genes from supplementary tables. Genes are given as human symbols even where the study used another organism, and not in the table's order.

Column: mp201427a.nxml--Gene_symbol
Caption: Following publication of this paper, the authors noticed errors in **Table 1**  List of all 237 SNPs for ASD classifier in the CEU Cohort,2 organised from highest to lowest median weightingsKCNMB4GNAO1GRM5INPP5DADCY8CACNA2D3PDGFDADCY3PIK3C2GCACNA1ACALM1ERBB4PTPRRCACNA1CGSK3BDNA2ZRANB3ACMSDTRIM2FOXN3TCF7L1PPP2R5CITGA4GNALPRKG1CNTNAP2HLA-DQB2PRKCBPLCG2NUDT9PRKG2KITPRKCZTCF7L2RASGRP1WWP2RYR2ITPR2RAP1BGRIN2AGRM4ADRA1AIGF1RDGUOKHK1FGF19PARK2LINC00340FHITCTBP2GNA14OR52L1DLGAP1CUL4BKCNMA1PDE4BCALM3PDE4DGABBR2NFAT5KCNMB2SKP2OR52A6OR51L1WNT3AITPR3ALLCGRIA3GRIA1PLCB2PRKAG2MAP2K6CNGA3EXOC7ADCY1TUBA8PRPS2P2RX7OR4D6CD40PDE10APLCB4ATP2A3NEDD5PRKCEGRID2HSPB1RPTORRYR3GUCY1A2PPM1AFANCLPLA2G4AGRIK4GRIK2PPP5CPPP1R12BGNG12CACNA2D1PDE1APDE7BPOLR3DSHANK2SHC4ELK4NFKB1ADCY9MAP3K9IL5ITPKBAIRECACNB2UBR5CACNG2UBE2J1PLA2G4ESORBS2CAMK2AMAP4K1ITPAIL6OR51E3PRKAA1CREBBPLRP5PDE3ATPTE2TACR1RYR1ENPP3OR7A10KCNJ3PDGFRAOR10A2RAP1AATP2B1PPP1R1AOR5A2GNA01MGRN1NOS1TUBB3OR2F2MAP3K4EGFRAK5RFTN1TSC2RASGRF2TRIP10ADCY10CACNA1BPACS1N1DAB2OR10AD1K1AA1239ABCA12OR6S1OR10H3AXIN2UBE2D2OR5L1DCK
Genes (157): AXIN2, GNG12, GUCY1A2, PDE4D, TRIM2, TUBB3, SORBS2, FOXN3, GNAO1, RASGRF2, ADCY10, PDE3A, SKP2, PPP1R12B, CACNG2, ADRA1A, ATP2B1, HK1, NFAT5, TACR1, OR51L1, ELK4, NOS1, PLCG2, MAP3K4, RYR3, CACNA1A, HLA-DQB2, CALM1, GRM4, CTBP2, ALLC, PLA2G4E, ZRANB3, ADCY9, INPP5D, NUDT9, ENPP3, KCNMB4, CNTNAP2, DLGAP1, DAB2, ADCY8, GRIK2, ERBB4, OR52L1, PLCB4, PRPS2, GRID2, KCNJ3, GABBR2, AIRE, ADCY1, RPTOR, CACNA2D3, RYR2, FANCL, SEPTIN2, MAP4K1, PDE1A, WWP2, PPM1A, ITPKB, UBE2J1, ATP2A3, ITGA4, PPP2R5C, GNAL, KIT, PRKN, HSPB1, OR4D6, PLA2G4A, TSC2, GRIK4, PPP1R1A, AK5, GNA14, RASGRP1, GRIA1, UBE2D2, PRKG1, CACNB2, ITPA, TRIP10, POLR3D, WNT3A, TPTE2, CNGA3, ITPR2, IGF1R, UBR5, TUBA8, PDE7B, ACMSD, OR5A2, PTPRR, PRKAG2, OR10A2, PDE4B, GRM5, GRIN2A, CUL4B, ADCY3, PRKCB, MGRN1, LRP5, DGUOK, P2RX7, GSK3B, FHIT, EGFR, PRKCE, FGF19, CALM3, CAMK2A, TCF7L2, OR10AD1, OR7A10, KCNMB2, OR5L1, ABCA12, PLCB2, CD40, PDE10A, OR6S1, DCK, PRKCZ, PDGFRA, MAP2K6, IL6, OR10H3, PIK3C2G, SHC4, RAP1B, IL5, CACNA2D1, PRKG2, CACNA1B, RYR1, PPP5C, CACNA1C, NFKB1, CREBBP, OR2F2, SHANK2, DNA2, GRIA3, KCNMA1, PRKAA1, ITPR3, PDGFD, RAP1A, RFTN1, TCF7L1, MAP3K9, EXOC7
